Source: Rummagene, which extracts columns of genes from supplementary tables. Genes are given as human symbols even where the study used another organism, and not in the table's order.

Genes (8): C4A, C7, C6, C2, CD4, SLC25A5, C3, C5
Column: autopsy-11-e2021275.nxml--Unnamed_0
Caption: CTJ 1. A detailed spread was analyzed and demonstrated in both cadavers (Tables 1, **2**)  Radio-opaque contrast spread characteristics in the cadaver 2AxialC2C3C4C5C6C7T1T2T3T4T5CoronalSagittal

Paper: PMC8214907
